Paper: PMC13662602
Gene lists read by software from the paper's tables and supplementary files (Rummagene). Names were converted to human gene symbols, whatever the organism studied; row order is not kept.

Column: v1.xml-TABLE_A3-Characteristic
Genes (12): ARID1A, BAP1, BRAF, CDKN2A, CDKN2B, ERRFI1, FGFR2, KRAS, NRAS, PBRM1, PIK3CA, TP53

Column: v1.xml-TABLE_2-Characteristic
Genes (9): ARID1A, BAP1, CDKN2A, CDKN2B, FGFR2, KRAS, PBRM1, TERT, TP53
